Paper: PMC11641943
Gene lists read by software from the paper's tables and supplementary files (Rummagene). Names were converted to human gene symbols, whatever the organism studied; row order is not kept.

Column: ijms-25-13142.nxml-Table_4-Gene_Name
Genes (9): CNR1, TIMP3, CNR2, IL10, GPR55, FN1, IL6, EGFR, ELN
